Paper: PMC4869661
Gene lists read by software from the paper's tables and supplementary files (Rummagene). Names were converted to human gene symbols, whatever the organism studied; row order is not kept.

Column: dddt-10-1649.nxml--Gene
Caption: of SIRT1, caspase-3, FOXO1, FasL, BAX, and Bcl-2 genes using the primers listed in **Table 1**  The primers used in qRT-PCRGAPDHSIRT1Caspase-3FOXO1FasLBAXBcl-2
Genes (5): BAX BCL2 FOXO1 GAPDH SIRT1
